Gene lists read by software from the paper's tables and supplementary files (Rummagene). Names were converted to human gene symbols, whatever the organism studied; row order is not kept.

Genes (21): ARAF ATP6AP2 GCK GCKR GLE1 ISCU NUDCD3 NUP205 NUP93 PFKFB2 PFKFB3 PFKFB4 PFKL PFKP PHAX PKLR SREBF1 TADA3 TPI1 TPR U2AF2
Column: 12935_2020_1255_MOESM4_ESM.xlsx-genemania-interactions-Gene_1
Caption: of genes and the biological functions in the network are summarized in Additional file **4**  Additional file 4. Modes of interaction in PPI network

Genes (18): ARAF ATP6AP2 GCK GCKR ISCU NUP205 NUP42 NUP93 PFKFB1 PFKFB2 PFKFB3 PFKFB4 PFKP PKLR PKM SREBF1 TPI1 TPR
Column: 12935_2020_1255_MOESM4_ESM.xlsx-genemania-interactions-Gene_2
Caption: of genes and the biological functions in the network are summarized in Additional file **4**  Additional file 4. Modes of interaction in PPI network

Paper: PMC7238531
